Paper: PMC4179925
Source: Rummagene, which extracts columns of genes from supplementary tables. Genes are given as human symbols even where the study used another organism, and not in the table's order.

Column: v1.xml-Table_1-BMI
Genes (10): C2, C3, C4A, C5, C6, CD1A, CD2, CD4, CD6, SLC25A5
